Paper: PMC6592777 (part 5 of 13)
Gene lists read by software from the paper's tables and supplementary files (Rummagene). Names were converted to human gene symbols, whatever the organism studied; row order is not kept.

Column: NIHMS1525330-supplement-Dataset_2.xlsx-FKBP12_NLS_10_µM_Rep2-Symbol
Caption: 10 µM compared to DMSO-treated control cells (Fig. 3d, Supplementary Fig. 5b, c, and **Supplementary Dataset 2**)
Genes (1277): AAR2, AARS2, AASDH, AATF, ABCD3, ABCF1, ABCF2, ABTB1, ACAT1, ACIN1, ACLY, ACTA1, ACTB, ACTBL2, ACTL6A, ADAR, ADD1, ADNP, AGO4, AGTPBP1, AHCYL2, AHNAK, AIMP1, AIMP2, AKAP8, AKAP8L, ALB, ALDH18A1, ALDH1B1, ALYREF, AMOT, ANAPC1, ANAPC7, ANK1, ANKRD11, ANKRD17, ANKRD28, ANKRD52, ANXA2, AP3B1, AP3D1, APOBEC3C, ARHGEF2, ARID4B, ARRB2, ASAP1, ASCC3, ASH2L, ASPH, ATAD2, ATAD3A, ATAD3B, ATAD3C, ATG3, ATP13A5, ATP1A1, ATP1A2, ATP1A3, ATP5F1A, ATP5F1B, ATP6V0A1, ATP6V1A, ATP6V1B2, ATP6V1E1, ATXN2, ATXN2L, BAG6, BCAS2, BCLAF1, BCR, BEND3, BIRC6, BLM, BLTP3A, BMS1, BOD1L1, BOLA2B, BOP1, BPTF, BRAT1, BRIX1, BRMS1L, BTBD3, BTF3, BUD13, BYSL, C12orf43, C19orf53, C1QBP, C1orf115, C1orf35, C2CD5, C8orf33, CACNA2D2, CACNB1, CAD, CALM3, CAMK2D, CAMK2G, CAMSAP3, CAPRIN1, CAPZA1, CAPZB, CARS1, CASC3, CBS, CBX3, CBX4, CCAR2, CCDC137, CCDC15, CCDC33, CCDC6, CCDC8, CCDC86, CCDC9, CCDC97, CCT2, CCT5, CD2BP2, CDC23, CDC27, CDC37, CDC5L, CDC73, CDCA8, CEBPZ, CENPU, CEP43, CEP85, CETN2, CFAP20, CFL1, CHD1, CHD4, CHD6, CHD8, CHERP, CHLSN, CHMP4B, CHTOP, CHUK, CILP, CIRBP, CKAP4, CKAP5, CKB, CLNS1A, CMSS1, CNBP, COIL, COL5A2, COL6A5, COPS9, CORO1C, CPSF1, CPSF2, CREBBP, CRKL, CRNKL1, CSDE1, CSNK1D, CSNK1E, CSNK2A1, CSNK2A2, CSNK2B, CTC1, CTCF, CTNNB1, CTPS1, DAP3, DARS1, DAXX, DAZAP1, DBN1, DCAF16, DCAF7, DCDC2C, DDAH1, DDB1, DDX1, DDX10, DDX17, DDX18, DDX20, DDX21, DDX23, DDX24, DDX27, DDX28, DDX31, DDX3X, DDX41, DDX47, DDX49, DDX5, DDX50, DDX51, DDX52, DDX54, DDX55, DDX56, DDX6, DGCR8, DHX15, DHX30, DHX36, DHX37, DHX40, DHX57, DHX9, DICER1, DIMT1, DIP2A, DKC1, DLAT, DMAP1, DMXL1, DNAH12, DNAH5, DNAH6, DNAJA1, DNAJA3, DNAJB6, DNAJC13, DNAJC2, DNAJC7, DNMT1, DOCK4, DOCK7, DOCK9, DOK6, DRG1, DROSHA, DSG1, DSP, DTL, DYNC1H1, DYNC2H1, DYNLL1, DYNLL2, DYRK1B, DYRK3, DZIP3, EBNA1BP2, ECD, ECM1, EEF1A1, EEF1B2, EEF1D, EEF1G, EEF2, EEF2K, EFTUD2, EGF, EIF2AK1, EIF2AK2, EIF2S1, EIF2S2, EIF2S3, EIF3A, EIF3B, EIF3CL, EIF3D, EIF3L, EIF4A1, EIF4A3, EIF4B, EIF4G1, EIF5B, EIF6, ELAC2, ELAVL1, ELOA, ELOB, ELP1, EMD, EML4, ENY2, EPB41L3, EPB41L4A, EPRS1, ERAL1, ERCC3, ERH, ESF1, ESPL1, EWSR1, EXOSC1, EXOSC10, EXOSC2, EXOSC3, EXOSC4, EXOSC5, EXOSC6, EXOSC7, EXOSC8, EXOSC9, EZH2, FAM120A, FAM78A, FARSB, FASN, FAU, FBL, FIP1L1, FKBP1A, FKBP1B, FKBP1C, FLG2, FLII, FLNA, FLNB, FMNL2, FMR1, FNBP1, FOXK1, FRMD4A, FSIP2, FTSJ1, FTSJ3, FUBP3, FUS, FXR2, G3BP1, G3BP2, GADD45GIP1, GAL3ST1, GAPDH, GAR1, GART, GATAD2A, GATAD2B, GEMIN2, GEMIN4, GEMIN5, GEMIN6, GID8, GIGYF2, GLYR1, GNB1, GNL2, GNL3, GNL3L, GOLGA2, GOLGA3, GOPC, GPANK1, GPATCH4, GPATCH8, GPBP1, GRAMD1A, GRSF1, GRWD1, GSN, GSPT1, GTF3C1, GTF3C2, GTF3C3, GTF3C4, GTF3C5, GTF3C6, GTPBP1, GTPBP4, GTSE1, GUCY1B1, GYS1, H1-0, H1-10, H1-2, H1-4, H2AC17, H2AC20, H2AJ, H2AZ1, H2AZ2, H2BC12L, H2BC13, H2BC14, H2BC18, H2BC21, H2BC26, H3-3B, H3-4, H3-5, H3-7, H3C12, H4C16, HACD3, HADHA, HBS1L, HCFC1, HDAC1, HDAC2, HDLBP, HDX, HECTD1, HERC2, HERC5, HERC6, HEXIM1, HIPK4, HIRIP3, HJURP, HMMR, HMX3, HNRNPA0, HNRNPA1, HNRNPA1L2, HNRNPA2B1, HNRNPA3, HNRNPAB, HNRNPC, HNRNPD, HNRNPDL, HNRNPF, HNRNPH1, HNRNPH2, HNRNPH3, HNRNPK, HNRNPL, HNRNPLL, HNRNPM, HNRNPR, HNRNPU, HNRNPUL1, HNRNPUL2, HOOK1, HOXA6, HOXC6, HP1BP3, HRNR, HSD17B10, HSP90AB1, HSPA1B, HSPA1L, HSPA4, HSPA5, HSPA6, HSPA8, HSPA9, HSPD1, HSPH1, HTATSF1, HUWE1, HYPK, IARS1, IGF2BP1, IGF2BP2, IGF2BP3, IK, IKBKG, ILF2, ILF3, IPO4, IQGAP1, IQGAP2, IRS4, ISG20L2, ISY1, ITGA3, ITSN2, JAK1, JMJD4, JMJD6, JUP, KCTD17, KCTD2, KCTD5, KDM1A, KDM4A, KHDRBS1, KHSRP, KIF11, KIF14, KIF1B, KIF1C, KIF20B, KIF23, KIF2A, KIF2C, KIFC1, KNOP1, KNSTRN, KPNA2, KPNB1, KPRP, KRI1, KRT1, KRT10, KRT13, KRT14, KRT15, KRT16, KRT17, KRT2, KRT24, KRT25, KRT4, KRT5, KRT6A, KRT74, KRT77, KRT78, KRT79, KRT9, KTN1, LARP1, LARP4, LARP4B, LARP7, LARS1, LAS1L, LBR, LCORL, LEMD3, LEO1, LIMA1, LIMD1, LIN28B, LLPH, LMNA, LMOD1, LRCH1, LRCH2, LRCH3, LRP2BP, LRPPRC, LRRC30, LRRC47, LRRC59, LRRFIP1, LRRFIP2, LRRTM2, LSM14A, LSM14B, LSM2, LSR, LTF, LTV1, LUC7L2, LUC7L3, LYAR, MACROH2A1, MAGED1, MAGED2, MAGED4B, MAP1B, MAP3K4, MAP3K7, MAP4, MAP7D1, MAP7D3, MAP9, MAPRE2, MATR3, MAZ, MBD3, MCCC2, MCM3, MCM5, MCM6, MCRS1, MDN1, MEPCE, MFAP1, MGA, MICU1, MIER1, MIF, MKLN1, MMP11, MOB4, MOGS, MORC2, MORF4L1, MORF4L2, MOV10, MPG, MPHOSPH10, MPHOSPH6, MROH6, MRPL14, MRPL15, MRPL2, MRPL24, MRPL3, MRPL32, MRPL39, MRPL4, MRPL40, MRPL41, MRPL46, MRPL49, MRPL50, MRPL52, MRPL54, MRPL9, MRPS14, MRPS18B, MRPS22, MRPS23, MRPS25, MRPS26, MRPS27, MRPS30, MRPS31, MRPS35, MRPS5, MRPS7, MRPS9, MSH2, MSI1, MSI2, MTA1, MTA2, MTDH, MTG2, MTHFD1L, MTMR1, MTPAP, MTREX, MYBBP1A, MYCBP, MYCBP2, MYH10, MYH11, MYH14, MYH15, MYH4, MYH9, MYL6, MYLK, MYO1B, MYO1C, MYO1D, MYO5B, MYO6, MYPOP, NACA, NAP1L1, NAT10, NAV2, NCAM2, NCAN, NCAPD3, NCBP1, NCBP2, NCOR1, NEB, NEFH, NEFM, NEK1, NEK9, NEMF, NFKB1, NFX1, NFXL1, NHP2, NIFK, NISCH, NKRF, NKTR, NOA1, NOB1, NOC2L, NOC3L, NOC4L, NOL10, NOL6, NOL7, NOL8, NOL9, NOM1, NONO, NOP10, NOP14, NOP16, NOP2, NOP53, NOP56, NOP58, NOP9, NOSIP, NPM1, NPM3, NRDC, NSA2, NSD1, NSRP1, NSUN2, NSUN5, NT5DC2, NUCLEOLIN, NUFIP2, NUMA1, NUP107, NUP133, NUP153, NUP188, NUP42, NUP50, NVL, NWD1, NXF1, NXN, OBI1, OBSCN, OBSL1, OGFR, OGT, OSBPL1A, OSBPL3, OSBPL6, OTUD4, P4HB, PABPC1, PABPC1L, PABPC3, PABPC4, PABPN1, PAF1, PAK1IP1, PARP1, PARP2, PARP4, PAWR, PBRM1, PBXIP1, PCBP1, PCBP2, PCDH15, PCF11, PDCD11, PDE6G, PDE6H, PDIA3, PDIA4, PDIA6, PDS5B, PDZD7, PECR, PELP1, PER1, PES1, PFDN2, PFKFB3, PGAM5, PHAX, PHF10, PHF3, PHF6, PIAS4, PIK3R3, PINX1, PIP5K1A, PKP1, PLG, PLK1, PLRG1, PMPCB, PNMA8A, PNN, PNO1, PNPLA7, POLDIP3, POLR1A, POLR1B, POLR1C, POLR1E, POLR1G, POLR2A, POLR2B, POLR2D, POLR2E, POLRMT, POP1, POP4, POTEE, PPAN, PPAN-P2RY11, PPFIBP2, PPHLN1, PPIA, PPIE, PPIG, PPIL4, PPM1B, PPM1G, PPP1CB, PPP1R10, PPP2CA, PPP2R1A, PPP6R1, PPP6R3, PRDX1, PRDX4, PRIM1, PRKAR2A, PRKDC, PRKRA, PRMT1, PRMT3, PRMT5, PRP4K, PRPF19, PRPF3, PRPF31, PRPF4, PRPF40A, PRPF6, PRPF8, PRR14, PRRC2A, PRRC2B, PRRC2C, PRSS1, PRSS3, PSIP1, PSMA1, PSMA2, PSMA5, PSMA6, PSMB1, PSMC2, PSMC3, PSMC4, PSMD2, PSMD3, PSME3, PTBP1, PTCD3, PTDSS1, PTGES3, PTK2, PTPN13, PTPN21, PTPRB, PTPRT, PUF60, PUM3, PURA, PUS7, PWP1, PWP2, PYM1, QPRT, RAD50, RAD54L2, RADX, RAE1, RANBP2, RANBP9, RAP1GDS1, RARS1, RB1CC1, RBBP4, RBBP6, RBBP7, RBM10, RBM14, RBM19, RBM25, RBM27, RBM28, RBM3, RBM33, RBM34, RBM39, RBM4, RBM42, RBM5, RBM6, RBMX, RCC2, RCL1, RCN2, RECQL4, RENBP, REXO4, RFC1, RFC2, RGS14, RIF1, RIMS1, RIOK1, RIOX2, RNF2, RNPS1, ROCK1, ROCK2, RPF1, RPF2, RPL10, RPL10A, RPL11, RPL12, RPL13, RPL13A, RPL14, RPL15, RPL17, RPL18, RPL18A, RPL19, RPL21, RPL22, RPL22L1, RPL23, RPL23A, RPL24, RPL26, RPL27, RPL27A, RPL28, RPL29, RPL3, RPL30, RPL31, RPL32, RPL34, RPL35, RPL35A, RPL36, RPL36AL, RPL37, RPL37A, RPL38, RPL39, RPL3L, RPL4, RPL5, RPL6, RPL7, RPL7A, RPL7L1, RPL8, RPLP0, RPLP1, RPLP2, RPN1, RPP25L, RPP38, RPRD1A, RPRD2, RPS10, RPS11, RPS12, RPS13, RPS14, RPS15, RPS15A, RPS16, RPS17, RPS18, RPS19, RPS2, RPS20, RPS23, RPS24, RPS25, RPS27, RPS27A, RPS28, RPS29, RPS3, RPS3A, RPS4X, RPS5, RPS6, RPS6KA5, RPS7, RPS8, RPS9, RRBP1, RRP1, RRP12, RRP15, RRP1B, RRP7A, RRP8, RRS1, RSBN1, RSBN1L, RSL1D1, RSL24D1, RTCB, RTRAF, RTTN, RUVBL1, RUVBL2, SAFB, SAFB2, SAP30, SARM1, SART1, SART3, SBF1, SCAF11, SCP2D1, SDAD1, SEC16A, SEC63, SENP3, SERBP1, SF3A1, SF3A2, SF3A3, SF3B1, SF3B2, SF3B3, SF3B4, SF3B5, SF3B6, SFPQ, SGF29, SGPL1, SIN3A, SIRT1, SKIC8, SLAIN2, SLC25A10, SLC25A13, SLC25A5, SLC25A6, SLC4A1AP, SLFN13, SLFN5, SLIT2, SLTM, SLX4, SLX9, SMARCA1, SMARCA4, SMARCA5, SMARCC1, SMC1A, SMC3, SMC6, SMCHD1, SMG6, SMN1, SMN2, SMNDC1, SMU1, SND1, SNRNP200, SNRNP40, SNRNP70, SNRPB, SNRPD1, SNRPD2, SNRPD3, SNRPE, SNRPN, SNW1, SON, SPATS2, SPATS2L, SPEN, SPIN1, SPIN4, SPINDOC, SPTAN1, SPTBN1, SPTBN2, SPTBN4, SPTY2D1, SQSTM1, SRP14, SRP68, SRP72, SRP9, SRPK1, SRPK2, SRPK3, SRRM2, SRRT, SRSF1, SRSF10, SRSF12, SRSF3, SRSF5, SRSF7, SRSF9, SSBP1, STARD10, STAU1, STAU2, STK33, STK38, STK38L, STRAP, STRBP, STRN, STRN4, STUB1, SUB1, SUGP2, SUPT20H, SUPT4H1, SUPT5H, SURF6, SUZ12, SYMPK, SYNCRIP, SYNE1, SYNE2, TAB1, TAB2, TAB3, TADA3, TAF15, TAF2, TAF6L, TARDBP, TASOR, TBC1D4, TBL2, TBL3, TBX10, TCF25, TCOF1, TCP1, TENT4B, TEX10, TFB1M, TFIP11, TGM3, THAP11, THBS2, THOC2, THOC3, THRAP3, TMA16, TMOD3, TMPO, TMTC1, TNN, TNRC6B, TOE1, TOMM20, TOP1, TOP2B, TOP3B, TP53, TP53BP1, TPM3, TPM4, TPX2, TRA2B, TRIM25, TRIM28, TRIM48, TRIML2, TRIP12, TRIP4, TRMT1, TRMT1L, TRMT61A, TRRAP, TSLIG3A, TSPYL1, TSR1, TSSC4, TTC28, TTF1, TTN, TUBA1A, TUBA4A, TUBB, TUBB3, TUBB4B, TUT4, TUT7, TXN, TXNDC12, TXNDC5, TXNRD1, TXNRD2, TXNRD3, U2AF1, U2AF2, U2SURP, UACA, UBA1, UBA52, UBAC2, UBAP2L, UBE2O, UBR5, UBXN4, UIMC1, UNC5A, UNC80, UPF1, UPF3B, UQCRH, URB1, URB2, USP10, USP11, USP15, USP34, USP7, USP9X, UTP11, UTP14A, UTP20, UTRN, VCP, VIM, VIRMA, VPS13D, WDHD1, WDR12, WDR26, WDR3, WDR33, WDR36, WDR46, WDR5, WDR6, WDR70, WDR74, WDR77, WDR81, WDR91, WRNIP1, WTAP, XAB2, XRCC5, XRCC6, XRN2, YARS2, YBX1, YBX3, YLPM1, YME1L1, YTHDC1, YTHDC2, YWHAE, YWHAQ, YWHAZ, ZBTB2, ZC3H11A, ZC3H14, ZC3H15, ZC3H18, ZC3H4, ZC3H7B, ZC3HAV1, ZCCHC3, ZCCHC8, ZFAND5, ZFC3H1, ZFR, ZKSCAN8, ZMYM2, ZMYM6, ZNF121, ZNF207, ZNF24, ZNF318, ZNF326, ZNF346, ZNF441, ZNF48, ZNF512, ZNF512B, ZNF598, ZNF624, ZNF629, ZNF638, ZNF768, ZNF787, ZNRD2

Column: NIHMS1525330-supplement-Dataset_2.xlsx-FKBP12_NLS_10_µM_Rep3-Symbol
Caption: 10 µM compared to DMSO-treated control cells (Fig. 3d, Supplementary Fig. 5b, c, and **Supplementary Dataset 2**)
Genes (1247): AAMP, AAR2, AATF, ABCA2, ABCC5, ABCD3, ABCF1, ABCF2, ABT1, ACAT1, ACBD3, ACIN1, ACLY, ACTA1, ACTB, ACTBL2, ADAR, AGO2, AGTPBP1, AHCYL1, AIFM1, AIMP1, ALB, ALDH18A1, ALDH1B1, ALDH2, ALPK3, ALYREF, AMOT, ANAPC1, ANAPC16, ANAPC7, ANKHD1, ANKRD11, ANKRD17, ANKRD28, ANKRD40, ANKRD52, ANLN, AP2M1, AP3B1, AP3D1, APBA2, APC, APIP, APOBEC3C, AQR, ARHGAP42, ARHGEF2, ARID2, ARID4B, ARMC2, ARRB2, ASCC3, ASPH, ATAD3A, ATAD3B, ATAD3C, ATP2A3, ATP6V1A, ATP6V1B2, ATP6V1F, ATP6V1G1, ATP9B, ATXN2, ATXN2L, ATXN3, AURKA, AURKB, BACH2, BAG2, BAG6, BBX, BCAS2, BCLAF1, BCOR, BCR, BIRC6, BLM, BLTP3A, BMS1, BOLA2B, BOP1, BRCA1, BRCA2, BRIX1, BRWD1, BUB1B, BUB3, BYSL, C12orf43, C19orf53, C1QBP, C1orf35, C1orf52, C8orf33, CACNA2D2, CAD, CALM3, CAMK2D, CAMK2G, CAMSAP1, CAMSAP3, CAPRIN1, CAPZA1, CARS1, CAST, CBX3, CBX4, CCAR1, CCAR2, CCDC124, CCDC137, CCDC22, CCDC59, CCDC8, CCDC85C, CCDC86, CCDC97, CCNT1, CCT2, CCT3, CCT5, CCT6A, CDC16, CDC20, CDC23, CDC27, CDC5L, CDC7, CDC73, CDCA8, CDK12, CDK13, CDKN2A, CDSN, CEBPZ, CEP170, CEP350, CEP78, CEP85, CFL1, CGGBP1, CHD1, CHD3, CHD4, CHD5, CHD7, CHD8, CHERP, CHLSN, CHTOP, CIAO1, CIRBP, CIZ1, CKAP4, CKAP5, CKMT1B, CLNS1A, CLSPN, CMSS1, CNBP, COG4, COIL, COMP, COPA, COPB2, COPRS, CORO1C, CPNE3, CPSF1, CPSF2, CPSF4, CRKL, CSDE1, CSNK1E, CSNK2A1, CSNK2A2, CSNK2B, CSTF3, CTCF, CTNNA1, CTNNB1, CTR9, CUL7, DAP3, DARS1, DAXX, DBN1, DCAF1, DCAF13, DCAF16, DCDC2C, DCTN1, DDB1, DDN, DDX1, DDX17, DDX18, DDX20, DDX21, DDX23, DDX24, DDX27, DDX31, DDX39A, DDX39B, DDX3X, DDX41, DDX47, DDX49, DDX5, DDX50, DDX51, DDX52, DDX54, DDX55, DDX56, DDX6, DFFA, DGCR8, DHX15, DHX29, DHX30, DHX35, DHX36, DHX37, DHX57, DHX9, DICER1, DIMT1, DKC1, DNAH6, DNAJA1, DNAJC13, DNAJC2, DNAJC21, DNAJC7, DNMT1, DNTTIP2, DOCK7, DOCK9, DOK7, DRG1, DROSHA, DSG1, DSP, DTL, DVL2, DVL3, DYNLL1, E2F7, EAPP, EBNA1BP2, ECD, ECT2, EEF1A1, EEF1B2, EEF1D, EEF1G, EEF2, EFTUD2, EIF1AD, EIF2B1, EIF2B4, EIF2S1, EIF2S2, EIF2S3, EIF3A, EIF3B, EIF3CL, EIF3D, EIF3E, EIF3F, EIF3G, EIF3I, EIF4A1, EIF4B, EIF4G1, EIF5A2, EIF5AL1, EIF5B, EIF6, ELAVL1, ELOA, ELOB, ELP2, EMD, EML4, ENPP3, EPB41L5, EPRS1, ERCC6L, ERH, ESF1, ESPL1, ESS2, EWSR1, EXOSC1, EXOSC10, EXOSC2, EXOSC3, EXOSC4, EXOSC5, EXOSC6, EXOSC7, EXOSC9, EZH2, FAF2, FAM120A, FAM133B, FAM32A, FAM78A, FARSB, FASN, FAU, FBL, FBXL13, FCF1, FCHO2, FHL2, FIP1L1, FKBP1A, FKBP1B, FKBP1C, FLG2, FLII, FLNA, FMR1, FTSJ3, FUBP3, FUS, FXR1, FXR2, FZD5, G3BP1, G3BP2, GADD45GIP1, GAPDH, GAR1, GART, GATAD2A, GATAD2B, GATD3, GEM, GEMIN2, GEMIN4, GEMIN5, GEMIN7, GEMIN8, GIGYF2, GLP2R, GLYR1, GNAL, GNAS, GNL2, GNL3, GOLGA2, GOLGA3, GOPC, GPANK1, GPATCH4, GPATCH8, GRAMD1A, GRN, GRSF1, GRWD1, GSPT2, GTF2I, GTF3C1, GTF3C2, GTF3C3, GTF3C4, GTF3C5, GTPBP1, GTPBP4, GTSE1, H1-10, H1-2, H1-5, H1-6, H2AC1, H2AC17, H2AC20, H2AJ, H2AX, H2AZ1, H2AZ2, H2BC12L, H2BC13, H2BC14, H2BC18, H3-3B, H4C16, HACD3, HADHB, HCFC1, HDAC1, HDAC2, HDLBP, HDX, HECTD1, HELLS, HERC2, HERC5, HEXIM1, HMGB1, HMMR, HMX3, HNRNPA0, HNRNPA1, HNRNPA1L2, HNRNPA2B1, HNRNPA3, HNRNPAB, HNRNPC, HNRNPD, HNRNPDL, HNRNPF, HNRNPH1, HNRNPH2, HNRNPK, HNRNPL, HNRNPLL, HNRNPM, HNRNPR, HNRNPU, HNRNPUL1, HNRNPUL2, HOOK1, HP1BP3, HRNR, HSD17B10, HSP90AA1, HSP90AB1, HSPA1B, HSPA1L, HSPA4, HSPA5, HSPA6, HSPA8, HSPA9, HSPD1, HSPH1, HTATSF1, HUWE1, IARS1, IBTK, IGF2BP1, IGF2BP2, IGF2BP3, IK, ILF2, ILF3, IPO4, IPO5, IPO7, IQGAP1, IRS4, ISG20L2, IVNS1ABP, JAK1, JMJD6, JUN, JUP, KARS1, KBTBD6, KCTD17, KCTD2, KCTD5, KHDRBS1, KHSRP, KIDINS220, KIF11, KIF14, KIF20B, KIF2A, KIF2C, KMT2A, KNOP1, KPNA2, KPNB1, KPRP, KRI1, KRR1, KRT1, KRT10, KRT13, KRT14, KRT16, KRT2, KRT222, KRT24, KRT25, KRT3, KRT31, KRT33B, KRT35, KRT5, KRT6A, KRT71, KRT8, KRT81, KRT86, KRT9, KTN1, LARP1, LARP4, LARS1, LAS1L, LBR, LEMD3, LENG8, LIMA1, LIMD1, LIN28B, LLPH, LRCH3, LRPPRC, LRRC47, LRRC59, LRRFIP1, LSG1, LTV1, LUC7L2, LUC7L3, LYAR, MACROH2A1, MACROH2A2, MAGEB5, MAGED1, MAGED2, MAP1B, MAP3K4, MAP3K7, MAP4, MAP4K4, MAP7, MAP7D1, MAP7D3, MATR3, MAZ, MBD3, MCCC2, MCM10, MCM3, MCM5, MDN1, MEN1, MEPCE, MGA, MICU2, MIER1, MIF, MKI67, MKLN1, MKRN2, MLF2, MOGS, MORF4L1, MORF4L2, MOV10, MPHOSPH10, MPHOSPH6, MRPL15, MRPL3, MRPL32, MRPL4, MRPL40, MRPL50, MRPL52, MRPL55, MRPL57, MRPS12, MRPS18B, MRPS18C, MRPS2, MRPS22, MRPS23, MRPS24, MRPS26, MRPS27, MRPS31, MRPS35, MRPS5, MRPS7, MRPS9, MSH6, MSI1, MTA2, MTDH, MTHFD1L, MTMR1, MTPAP, MTPN, MTREX, MYBBP1A, MYCBP, MYCBP2, MYH10, MYH9, MYL6, MYO1B, MYO1C, MYO1D, NAF1, NAP1L1, NAP1L4, NAT10, NCAN, NCAPD3, NCBP1, NEK1, NEK9, NEMF, NFKB1, NFX1, NHP2, NIFK, NIP7, NISCH, NKAP, NKRF, NKTR, NME8, NOB1, NOC2L, NOC3L, NOC4L, NOL10, NOL12, NOL6, NOL7, NOL8, NOL9, NOLC1, NOM1, NONO, NOP14, NOP16, NOP2, NOP53, NOP56, NOP58, NOP9, NOSIP, NPM1, NPM3, NRDC, NSA2, NSD1, NSD2, NSRP1, NSUN2, NSUN5, NT5DC2, NUCLEOLIN, NUFIP1, NUFIP2, NUMA1, NUP133, NUP153, NUP155, NUP42, NUP50, NUSAP1, NVL, NXF1, NXN, OBI1, OBSL1, OGFR, OGT, OPA1, OSBPL3, OSBPL6, OSBPL8, OTUD4, P4HB, PABPC1, PABPC1L, PABPC3, PABPC4, PAF1, PAK1IP1, PARP1, PARP2, PATL1, PATZ1, PAXBP1, PBRM1, PCBP1, PCBP2, PCDH15, PCLO, PDCD11, PDIA3, PDIA4, PDIA6, PDS5B, PECR, PELP1, PER1, PES1, PGAM5, PHAX, PHF10, PHF3, PHF6, PHF8, PHGDH, PHKG2, PHRF1, PIP5K1A, PKHD1, PKM, PLCB1, PLEKHA5, PLK1, PLRG1, PML, PMPCB, PNN, PNO1, PNPLA6, POLDIP3, POLE, POLR1A, POLR1B, POLR1C, POLR1E, POLR1G, POLR2A, POLR2B, POLR2C, POLR2E, POLR3A, POLRMT, POP1, POP4, PPAN, PPAN-P2RY11, PPIA, PPIE, PPM1B, PPM1G, PPP1CA, PPP1R10, PPP2CA, PPP2CB, PPP2R1A, PPP2R2A, PPP4R3B, PPP6R1, PPP6R3, PRDX1, PRDX4, PRKAR1A, PRKCI, PRKDC, PRKRA, PRMT1, PRMT3, PRMT5, PRP4K, PRPF18, PRPF19, PRPF31, PRPF4, PRPF40A, PRPF6, PRPF8, PRPS1, PRPS1L1, PRRC2A, PRRC2B, PRRC2C, PRSS2, PRSS3, PSIP1, PSMA5, PSMA6, PSMB4, PSMB7, PSMC3, PSMC4, PSMD2, PSMD3, PSME4, PTBP1, PTCD3, PTGES3, PTOV1, PTPN13, PTPRD, PTPRK, PUF60, PUM3, PURA, PUS1, PWP1, PWP2, PYM1, QKI, QPRT, RAD21, RAD50, RAD54L2, RAE1, RANBP2, RANBP9, RANGAP1, RARS1, RB1CC1, RBBP4, RBBP6, RBBP7, RBIS, RBM10, RBM14, RBM15, RBM17, RBM19, RBM22, RBM25, RBM27, RBM28, RBM3, RBM33, RBM34, RBM39, RBM4, RBM42, RBM6, RBMX, RCC2, RCN2, RECQL4, REXO4, RFC3, RIF1, RING1, RIOK1, RIOX2, RMP64, RNF10, RNF113A, RNF17, RNF2, RNH1, RNPS1, ROCK1, RPA3, RPAP2, RPF1, RPF2, RPL10, RPL10A, RPL11, RPL12, RPL13, RPL13A, RPL14, RPL15, RPL17, RPL18, RPL18A, RPL19, RPL21, RPL22, RPL22L1, RPL23, RPL23A, RPL24, RPL26, RPL27, RPL27A, RPL28, RPL29, RPL3, RPL30, RPL31, RPL32, RPL34, RPL35, RPL35A, RPL36, RPL36AL, RPL37A, RPL38, RPL39, RPL4, RPL5, RPL6, RPL7, RPL7A, RPL7L1, RPL8, RPLP0, RPLP1, RPLP2, RPN1, RPP25L, RPP38, RPS10, RPS11, RPS12, RPS13, RPS14, RPS15, RPS15A, RPS16, RPS17, RPS18, RPS19, RPS2, RPS20, RPS23, RPS24, RPS25, RPS27, RPS27A, RPS27L, RPS28, RPS29, RPS3, RPS3A, RPS4X, RPS5, RPS6, RPS7, RPS8, RPS9, RRBP1, RRP1, RRP12, RRP15, RRP1B, RRP36, RRP7A, RRP8, RRS1, RSBN1, RSBN1L, RSL1D1, RSL24D1, RTCB, RTRAF, RTTN, SAFB, SAFB2, SAP30, SART1, SART3, SBF1, SCAF1, SCAF11, SCRIB, SDAD1, SEC16A, SEC63, SECISBP2, SEH1L, SERBP1, SETD2, SF1, SF3A1, SF3A2, SF3A3, SF3B1, SF3B2, SF3B3, SF3B4, SF3B5, SF3B6, SFPQ, SFSWAP, SGF29, SIN3A, SIRT1, SLAIN1, SLAIN2, SLC16A1, SLC25A1, SLC25A10, SLC25A13, SLC25A3, SLC25A5, SLC25A6, SLC4A1AP, SLIRP, SLIT2, SLTM, SMARCA1, SMARCA4, SMARCA5, SMARCC1, SMARCE1, SMC2, SMC3, SMC4, SMCHD1, SMG5, SMN1, SMN2, SMNDC1, SMU1, SND1, SNRNP200, SNRNP40, SNRNP70, SNRPB, SNRPD1, SNRPD2, SNRPD3, SNRPN, SNU13, SNW1, SON, SPAG5, SPATS2, SPATS2L, SPECC1L, SPIN1, SPINDOC, SPOUT1, SPTAN1, SPTBN1, SQSTM1, SRCIN1, SRP14, SRP72, SRP9, SRPK1, SRPK2, SRPK3, SRRM2, SRRT, SRSF1, SRSF3, SRSF4, SRSF5, SRSF6, SRSF7, SRSF9, SSB, SSBP1, STARD10, STAU1, STAU2, STK38, STK38L, STRAP, STRBP, STRN, STRN4, STT3B, STUB1, SUB1, SUGP2, SUPT5H, SURF6, SUZ12, SYNCRIP, TAB1, TAB2, TAB3, TACC3, TAF10, TAF15, TAF1C, TAF2, TAF4, TAF6L, TAOK2, TARDBP, TASOR, TBC1D4, TBL2, TBL3, TBX10, TCEAL1, TCEAL2, TCERG1, TCF25, TCOF1, TCP1, TDRD3, TENT4B, TEX10, TFAM, TFIP11, THAP11, THAP4, THBS2, THOC2, THOC3, THRAP3, TK1, TLL1, TMA16, TMCO1, TMEM237, TMPO, TMTC1, TNN, TNRC6A, TNRC6B, TOE1, TOP1, TP53, TP53BP1, TPM3, TPX2, TRDN, TRIM25, TRIM27, TRIM28, TRIM33, TRIP12, TRIP6, TRMT1, TRMT10C, TRMT1L, TRMT6, TRMT61A, TRRAP, TSLIG3A, TSPYL1, TSR1, TSSC4, TTN, TUBA1A, TUBA4A, TUBB, TUBB4B, TUT4, TUT7, TXN, TXNDC12, TXNDC5, TXNL1, TXNRD1, TYSND1, U2AF1, U2AF2, U2SURP, UACA, UBA1, UBAP2L, UBE2O, UBR5, UGGT1, UIMC1, UPF1, UPF3B, UQCRH, URB1, URB2, USP10, USP11, USP15, USP36, USP39, USP7, USP9X, UTP11, UTP14A, UTP18, UTP23, UTP25, VARS1, VAV1, VCP, VIM, WAPL, WDCP, WDHD1, WDR12, WDR26, WDR3, WDR33, WDR36, WDR43, WDR46, WDR5, WDR55, WDR6, WDR74, WDR75, WDR77, WDR81, WDR91, WRNIP1, WTAP, XRCC5, XRCC6, XRN1, XRN2, YBX1, YBX3, YEATS2, YTHDC2, YWHAE, YWHAQ, YWHAZ, ZBTB10, ZBTB11, ZBTB24, ZC3H11A, ZC3H13, ZC3H14, ZC3H15, ZC3H18, ZC3H3, ZC3H4, ZC3HAV1, ZCCHC3, ZCCHC8, ZCCHC9, ZFC3H1, ZFR, ZKSCAN8, ZMYM4, ZMYM6, ZNF121, ZNF184, ZNF207, ZNF22, ZNF24, ZNF281, ZNF326, ZNF346, ZNF460, ZNF48, ZNF512, ZNF574, ZNF579, ZNF593, ZNF598, ZNF629, ZNF638, ZNF664, ZNF689, ZNF768, ZNF787, ZNRD2

Column: NIHMS1525330-supplement-Dataset_2.xlsx-pCDH_Rep1-Symbol
Caption: 10 µM compared to DMSO-treated control cells (Fig. 3d, Supplementary Fig. 5b, c, and **Supplementary Dataset 2**)
Genes (736): ABCD3, ABCF1, ABCF2, ACAP2, ACAT1, ACIN1, ACTA1, ACTB, ACTBL2, ACTR1A, ACTR2, ADAR, AHNAK, AIMP1, AIMP2, ALB, ALDH18A1, ALDH1L2, ALDH5A1, ALPK3, ALYREF, AMOT, ANKFY1, ANXA2, AP1M1, APBA2, APOB, AQR, ATAD3A, ATAD3C, ATP13A5, ATP5F1B, ATXN2L, AZGP1, BCAS2, BCLAF1, BLMH, BMS1, BOLA2B, BRIX1, C1QBP, C1orf35, C1orf52, CACTIN, CALM3, CAMSAP3, CAPRIN1, CAPZA1, CAPZA2, CAPZB, CASP14, CBX3, CCAR2, CCDC137, CCDC60, CCDC88A, CCL21, CCT2, CCT3, CCT4, CCT5, CCT6A, CCT7, CCT8, CD2BP2, CDC27, CDC5L, CDK12, CDSN, CEP135, CEP162, CEP43, CFL1, CFL2, CHERP, CHTOP, CIRBP, CKAP5, CKB, CLEC14A, CLIP1, CLNS1A, CLTA, CLTC, CMAS, COPRS, CORO1C, CPSF1, CROCC, CSNK1A1, CSNK2A1, CSNK2B, CSTA, CSTF1, CTTN, CTTNBP2, DAP3, DBN1, DCD, DCTN1, DCTN2, DDX1, DDX17, DDX18, DDX20, DDX21, DDX24, DDX39B, DDX3X, DDX42, DDX5, DENR, DHX15, DHX29, DHX30, DHX36, DHX9, DIMT1, DLAT, DNAJA1, DNAJA2, DNAJA3, DNAJC13, DNAJC7, DOCK9, DRG1, DSC1, DSG1, DSP, DST, DTL, DYNLL1, E2F7, EEF1A1, EEF1B2, EEF1D, EEF1G, EEF2, EFTUD2, EIF2S2, EIF2S3, EIF3A, EIF3B, EIF3CL, EIF3D, EIF3E, EIF3F, EIF3G, EIF3I, EIF3L, EIF4A1, EIF4A3, EIF4B, EIF4G1, EIF5A2, EIF5AL1, ELAVL1, ENO1, ENPP3, EPRS1, ERH, EWSR1, EXOSC10, EXOSC3, FAM32A, FAM76A, FASN, FAU, FBL, FIP1L1, FLG, FLG2, FLNA, FLNB, FRYL, FUBP3, FUS, FZD5, G3BP1, G3BP2, GADD45GIP1, GAPDH, GAR1, GART, GCC2, GID8, GLYR1, GNL2, GNL3, GOLGA3, GPANK1, GPATCH4, GRSF1, GRWD1, GSN, GTF2I, GTF3C1, GTF3C5, GTPBP4, H1-10, H1-2, H1-3, H1-4, H2AC1, H2AX, H2AZ1, H2AZ2, H2BC12L, H2BC13, H2BC14, H2BC18, H3-3B, H3C12, H4C16, HADHB, HDAC1, HDX, HEXIM1, HMX3, HNRNPA0, HNRNPA1, HNRNPA1L2, HNRNPA2B1, HNRNPA3, HNRNPAB, HNRNPC, HNRNPD, HNRNPDL, HNRNPF, HNRNPH1, HNRNPH2, HNRNPK, HNRNPL, HNRNPM, HNRNPR, HNRNPU, HNRNPUL1, HRNR, HSD17B10, HSP90AB1, HSPA1B, HSPA1L, HSPA2, HSPA4, HSPA5, HSPA6, HSPA8, HSPA9, HSPD1, HSPH1, HTATSF1, IARS1, ICE2, IGF2BP1, IGF2BP2, IGF2BP3, ILF2, ILF3, IMPDH2, IMPG2, IPO8, IRS4, IVNS1ABP, JAK1, JUP, KARS1, KCTD17, KCTD2, KCTD5, KDR, KHDRBS1, KHSRP, KIF11, KIF12, KIF15, KIF16B, KIF2A, KPNA2, KPRP, KRT1, KRT10, KRT13, KRT14, KRT15, KRT16, KRT17, KRT2, KRT25, KRT3, KRT4, KRT5, KRT6A, KRT71, KRT72, KRT77, KRT78, KRT80, KRT9, LAMA1, LARP1, LARS1, LBR, LIMA1, LLPH, LMNA, LMNB1, LMOD3, LRP2BP, LRPPRC, LRRC59, LRRFIP2, LSM11, LSM14A, LSM4, LTV1, LUC7L2, LYAR, MAGED1, MAP1A, MAP1B, MAP3K7, MAP4, MAT2A, MATR3, MBD3, MCM4, MCM7, MCTS1, MGA, MIF, MOB2, MOGS, MRPL1, MRPL10, MRPL11, MRPL12, MRPL16, MRPL23, MRPL3, MRPL39, MRPL4, MRPL40, MRPL41, MRPL43, MRPL46, MRPL49, MRPL50, MRPL55, MRPS18B, MRPS22, MRPS25, MRPS7, MSI1, MTA2, MTDH, MTHFD1L, MTHFD2, MTMR1, MTMR14, MTREX, MYBBP1A, MYCBP, MYH10, MYH9, MYL6, MYO1B, MYO1C, MYO6, NAP1L1, NCAN, NCBP1, NEFH, NFKB1, NOC4L, NOL6, NONO, NOP2, NOP58, NOTUM, NPM1, NSUN2, NUCLEOLIN, NUFIP2, OGT, OTUD4, PA2G4, PABPC1, PABPC4, PABPN1, PARP1, PAXBP1, PCBP1, PCBP2, PCGF6, PCLO, PCMT1, PDCD11, PDGFRA, PDHA1, PDHB, PDIA6, PFKFB2, PFKFB3, PGAM5, PHF5A, PHF6, PHGDH, PIGR, PIP, PKHD1, PKM, PKP1, PKP2, PLG, PLRG1, PNN, POLDIP3, POLE, POLR1C, POLR1E, POLR2E, POLRMT, POP1, POTEE, POTEI, PPHLN1, PPIA, PPIH, PPIL4, PPM1B, PPP1CA, PPP1CC, PPP1R10, PPP2R1A, PRDX1, PRDX6, PRKDC, PRMT1, PRMT5, PRP4K, PRPF19, PRPF31, PRPF4, PRPF6, PRPF8, PRPS2, PRRC2A, PRRC2B, PRRC2C, PRSS2, PRSS3, PSMA1, PSMA2, PSMA3, PSMA4, PSMA5, PSMB1, PSMB2, PSMB3, PSMB4, PSMB7, PSMC1, PSMC2, PSMC3, PSMC4, PSMC5, PSMC6, PSMD1, PSMD13, PSMD2, PSMD4, PSMD7, PSME4, PSPC1, PTBP1, PTPRE, PTS, PUF60, QPCT, QPRT, RACK1, RANBP2, RARS1, RB1CC1, RBBP4, RBBP6, RBBP7, RBM10, RBM14, RBM15, RBM17, RBM3, RBM39, RBM42, RBM5, RBM8A, RBMX, RCC2, RCN2, REC8, RFLNB, RIF1, RING1, RIOK1, RNF213, RPA1, RPA3, RPL10, RPL10A, RPL11, RPL12, RPL13, RPL13A, RPL14, RPL15, RPL17, RPL18, RPL18A, RPL19, RPL21, RPL22, RPL22L1, RPL23, RPL23A, RPL24, RPL26, RPL27, RPL27A, RPL28, RPL29, RPL3, RPL30, RPL31, RPL32, RPL35, RPL36, RPL36AL, RPL37A, RPL38, RPL39, RPL4, RPL5, RPL6, RPL7, RPL7A, RPL8, RPLP0, RPLP1, RPLP2, RPS10, RPS11, RPS12, RPS13, RPS14, RPS15, RPS15A, RPS16, RPS17, RPS18, RPS19, RPS2, RPS20, RPS23, RPS24, RPS25, RPS27, RPS27A, RPS28, RPS3, RPS3A, RPS4X, RPS5, RPS6, RPS7, RPS8, RPS9, RRP1B, RRP7A, RRS1, RSL1D1, RTCB, RTRAF, RTTN, RUVBL1, S100A7, S100A9, SAFB2, SAP18, SARNP, SART1, SCYL2, SERBP1, SERPINB12, SETD2, SF3A1, SF3A2, SF3A3, SF3B1, SF3B2, SF3B3, SF3B4, SF3B5, SF3B6, SFPQ, SH3BGRL2, SKP1, SLAIN2, SLC25A10, SLC25A5, SLC4A1AP, SLIT3, SLITRK5, SMCHD1, SMN1, SMN2, SND1, SNRNP200, SNRNP40, SNRPA1, SNRPB, SNRPB2, SNRPD1, SNRPD2, SNRPD3, SNRPE, SNRPF, SNRPG, SNRPN, SNW1, SPIN1, SPIN2B, SPIN3, SPIN4, SPINDOC, SPTAN1, SPTBN1, SRP14, SRP9, SRPK1, SRRM2, SRSF1, SRSF10, SRSF2, SRSF3, SRSF5, SRSF7, SSBP1, STARD10, STATH, STAU1, STK38, STK38L, STOML2, STRAP, SUB1, SYNCRIP, SYNE2, TAB1, TAB3, TAF15, TAF4, TARDBP, TCP1, TET2, TGM3, THOC1, THRAP3, TMA16, TMOD2, TMOD3, TMPO, TMTC1, TOP2B, TP53, TRA2B, TRIM28, TRIP4, TRIP6, TRMT10C, TRMT112, TSLIG3A, TSLIG3B, TSR1, TTC28, TTN, TUBA1A, TUBA4A, TUBA8, TUBB, TUBB2B, TUBB3, TUBB4B, TUBB6, TUBG1, TUBG2, TUFM, TUT4, TWF1, TXN, TXNDC12, U2AF1, U2AF2, U2SURP, UACA, UBA52, UBR5, UPF1, UPF3B, USP15, VCP, VIM, VIRMA, WDR33, WDR5, WDR6, WDR77, WDR82, WNK2, XAB2, XRCC5, XRCC6, XRN2, YARS1, YBX1, YBX3, YTHDC2, YWHAB, YWHAE, YWHAQ, YWHAZ, ZC3H15, ZC3HAV1, ZCCHC3, ZMAT2, ZNF638, ZYX

Column: NIHMS1525330-supplement-Dataset_2.xlsx-pCDH_Rep2-Symbol
Caption: 10 µM compared to DMSO-treated control cells (Fig. 3d, Supplementary Fig. 5b, c, and **Supplementary Dataset 2**)
Genes (537): ABCD3, ABCF1, ACAT1, ACIN1, ACTA1, ACTB, ACTBL2, AIMP1, AKAP8, ALB, ALDH18A1, ALDH1L2, ALYREF, APBA2, ARG1, ARGLU1, ASAP1, BCAS2, BCLAF1, BOLA2B, C1QBP, CACNA2D2, CACTIN, CALM3, CAMK2D, CAPRIN1, CAPZA1, CAPZB, CATIP, CCT2, CCT5, CCT6A, CCT8, CDC5L, CDSN, CENPC, CEP170, CHERP, CHMP2A, CHTOP, CIRBP, CLNS1A, COPRS, CORO1C, CPLANE1, CPT1A, CTTNBP2, DBN1, DDX17, DDX20, DDX21, DDX24, DDX39B, DDX3X, DDX41, DDX5, DHX15, DHX30, DHX36, DHX9, DIMT1, DIRAS3, DKC1, DLAT, DNAJC13, DNAJC7, DOP1B, DRG1, DSC1, DSG1, DSP, DTL, E2F7, EBNA1BP2, EEF1A1, EEF1B2, EEF1D, EEF1G, EFCAB6, EFTUD2, EIF2S2, EIF2S3, EIF3A, EIF3F, EIF3I, EIF3L, EIF4A3, EIF4B, EIF5AL1, ELAVL1, ELOB, EPRS1, ERH, EWSR1, FAM117B, FAM32A, FASN, FAU, FBL, FGD6, FIP1L1, FLG2, FLNA, FTSJ3, FUBP3, FUS, FZD5, G3BP1, GAPDH, GEMIN2, GEMIN4, GLYR1, GNL3, GPANK1, GPATCH4, GPATCH8, GRK4, GRWD1, GSDMC, GTPBP4, H1-10, H1-2, H1-6, H2AC1, H2AX, H2AZ1, H2AZ2, H2BC12L, H2BC13, H2BC14, H2BC18, H3-3B, H3C12, H4C16, HDX, HEXIM1, HIPK4, HMX3, HNRNPA0, HNRNPA1, HNRNPA1L2, HNRNPA2B1, HNRNPA3, HNRNPAB, HNRNPC, HNRNPD, HNRNPDL, HNRNPF, HNRNPH1, HNRNPH2, HNRNPK, HNRNPL, HNRNPM, HNRNPR, HNRNPU, HNRNPUL1, HNRNPUL2, HOOK1, HRNR, HSD17B10, HSPA1B, HSPA1L, HSPA5, HSPA6, HSPA8, HSPA9, HSPD1, HSPH1, IARS1, IGF2BP1, IGF2BP2, IGF2BP3, IK, IKBIP, ILF2, ILF3, IMPDH2, IPO8, IRS4, IVNS1ABP, JAK1, JUP, KCND1, KCNH7, KCTD17, KCTD2, KCTD5, KDM2B, KHDRBS1, KHSRP, KIAA0586, KIAA1671, KIF11, KIF12, KIF16B, KIF2A, KIF3C, KIF5A, KNOP1, KPNA2, KPRP, KRI1, KRT1, KRT10, KRT13, KRT14, KRT15, KRT16, KRT17, KRT19, KRT2, KRT25, KRT3, KRT31, KRT33B, KRT4, KRT5, KRT6A, KRT76, KRT77, KRT78, KRT79, KRT9, LARP1, LIMA1, LMNA, LRP2BP, LRRC59, LSM14A, LSM4, LUC7L2, LUC7L3, LYAR, LYST, MAGEB5, MAP1B, MAP4, MAPK8IP2, MATR3, MGA, MIF, MMP25, MPHOSPH6, MRPL12, MRPL49, MRPS18B, MT-CYB, MTDH, MTPN, MYBBP1A, MYH10, MYH8, MYH9, MYL12B, MYO1B, MYO1C, MYO1D, MYO1E, MYO6, MYOF, NAP1L1, NCAN, NCBP2, NFKB1, NOL6, NONO, NOP2, NOP53, NOP58, NPM1, NUCLEOLIN, NUGGC, NUMA1, OTUD4, PABPC1, PABPC1L, PABPC4, PABPN1, PARP1, PCBP1, PCBP2, PDS5B, PDZD7, PFKFB2, PFKFB3, PGAM5, PHC2, PHF6, PKP1, PLEC, PLG, PLRG1, PNN, POLDIP3, POLR1G, POP1, POTEE, PPIA, PPM1B, PPP1CA, PPP1R10, PRDX1, PRDX6, PRMT1, PRMT5, PRPF18, PRPF19, PRPF3, PRPF31, PRPF4, PRPF6, PRPF8, PRPS1, PRPS1L1, PRRC2A, PRRC2C, PRSS2, PRSS3, PSMA4, PSMB4, PSMD4, PSME4, PTBP1, PTPRE, PUF60, PURA, QPCT, QPRT, RANBP2, RBM10, RBM14, RBM17, RBM39, RBM42, RBM8A, RBMX, RCC2, REC8, RENBP, RIOK1, RIOX2, RNASE10, RPA2, RPL10, RPL10A, RPL11, RPL12, RPL13, RPL13A, RPL14, RPL15, RPL17, RPL18, RPL18A, RPL19, RPL21, RPL23, RPL23A, RPL24, RPL26, RPL27, RPL27A, RPL28, RPL29, RPL3, RPL30, RPL31, RPL32, RPL34, RPL35, RPL35A, RPL36, RPL36AL, RPL37A, RPL38, RPL39, RPL4, RPL5, RPL6, RPL7, RPL7A, RPL8, RPLP0, RPLP1, RPLP2, RPS10, RPS11, RPS12, RPS13, RPS14, RPS15, RPS15A, RPS16, RPS17, RPS18, RPS19, RPS2, RPS20, RPS23, RPS24, RPS25, RPS27A, RPS28, RPS29, RPS3, RPS3A, RPS4X, RPS5, RPS6, RPS7, RPS8, RPS9, RRBP1, RRP1B, RRS1, RSL1D1, RTCB, RTRAF, RTTN, SAFB, SART1, SENP5, SERBP1, SERPINB12, SF3A1, SF3A2, SF3A3, SF3B1, SF3B2, SF3B3, SF3B4, SF3B5, SF3B6, SFPQ, SLAIN2, SLC25A10, SLC25A5, SMCHD1, SMN1, SMN2, SNRNP200, SNRNP40, SNRPA1, SNRPB, SNRPD1, SNRPD2, SNRPD3, SNRPE, SNRPF, SNRPG, SNRPN, SNU13, SNW1, SON, SPIN1, SPIN4, SPINDOC, SPTAN1, SPTBN1, SRP14, SRP9, SRPK1, SRPK3, SRRM2, SRSF1, SRSF3, SRSF9, STARD10, STAU1, STK38, STK38L, SUB1, SYNCRIP, SYNE1, TAB1, TAB2, TAB3, TAF15, TAF2, TAF4, TARDBP, TCOF1, TCP1, TET2, TGM3, THOC2, THOC7, THRAP3, TMEM67, TMOD2, TMOD3, TMPO, TMTC1, TP53, TPM1, TPM2, TPM3, TPM4, TRA2B, TRIM28, TRIP6, TTC17, TTN, TUBA1A, TUBA4A, TUBB, TUBB4B, TUT4, TXN, TXNDC12, U2AF2, U2SURP, USP39, VIM, WBP11, WDR77, XAB2, XRCC5, XRCC6, YBX1, YBX3, YWHAE, YWHAQ, YWHAZ, ZC3H13, ZC3H14, ZC3H15, ZC3HAV1, ZCCHC3, ZDBF2, ZMAT2, ZMYM6, ZNF326, ZNF346, ZNF441, ZNF564, ZSCAN18
